Gene lists read by software from the paper's tables and supplementary files (Rummagene). Names were converted to human gene symbols, whatever the organism studied; row order is not kept.

Genes (98): SPIB, TCL1A, CIDEC, SHISA3, NPTX1, MYBPC1, SYT8, VIT, VEGFD, NTS, PI3, DHRS9, KRT5, KRT14, ART3, SPINK8, GPR12, TRARG1, LEFTY2, CFD, FGF12, EPO, KRTDAP, KRT1, PAX5, B4GALNT2, SELL, AKR1B10, IBSP, FCRL1, FAT2, IL1R2, OSR1, EDN3, TMPRSS5, PAX7, KRT40, ECRG4, S100A2, TNFRSF13C, FAM181B, IL17B, TCEAL5, RHCG, LGALS7B, CD79B, CR2, PTHLH, TTYH1, CYP4F8, PCP2, CCL19, TCN1, FGFBP2, RNASE7, COL17A1, IL20RB, CD19, GABRQ, ACKR1, MEPE, CPLX2, SLC9A2, BLK, CCL17, COL9A1, NGFR, CD300LG, ARHGAP40, COL11A2, MYOC, PSCA, CHIT1, TRPA1, LORICRIN, RASGRP2, OXTR, GSTM5, BANK1, FCER2, VMO1, MAB21L4, SNORC, VPREB3, GDF9, PZP, GATA4, CXCL17, CNMD, CD52, TMEM132C, BNC1, C4BPA, IYD, MS4A1, ALKAL2, PENK, PRSS12
Column: 5422698.f1.txt--gene
Caption: 137 differentially expressed genes  Click here for additional data file

Paper: PMC9536992
